Paper: PMC9615038
Source: Rummagene, which extracts columns of genes from supplementary tables. Genes are given as human symbols even where the study used another organism, and not in the table's order.

Column: main.nxml--Locus_Gene
Caption: associated with mtDNA-CN at a study-wide significance cutoff of p ≤ 6.7 × 10−7 (**Table 2**)  Aggregate gene-based rare variants associated with mtDNA-CN at study-wide significance (p ≤ 6.7 x 10-7)SAMHD1TWNKTFAMJAK2LY75cLY75.CD302cCLPXAK2CHEK2
Genes (10): PM20D1, AFAP1L1, SIRPA, AHCY, JAK2, TOP3A, ACSL1, SPAG4, TWNK, SAMHD1

Column: main.nxml--Gene
Genes (7): SAMHD1, TFAM, TWNK, JAK2, CLPX, CHEK2, AK2

Column: mmc2.xlsx-Table_S5-Table_S5_Rare_variant_burden_in_mtDNA_depletion_syndrome_genes
Caption: tested 9 combinations of rare variants, assessing various levels of deleteriousness and allele frequency (**Table S1**)  Document S2. Tables S1–S7
Genes (20): SLC25A4, RRM2B, TYMP, TFAM, MGME1, SLC25A21, SUCLG1, TK2, FBXL4, MRM2, SUCLA2, MPV17, POLG, DGUOK, LIG3, OPA1, POLG2, TWNK, SLC25A10, AGK
